Paper: PMC6675628 (part 5 of 7)
Source: Rummagene, which extracts columns of genes from supplementary tables. Genes are given as human symbols even where the study used another organism, and not in the table's order.

Column: NIHMS1525286-supplement-Sup_Table_4.xlsx-PFA-1-Unnamed_0
Caption: both tumor cell clusters, and non-tumor cell clusters (i.e., endothelium, monocytes/microglia, lymphocytes) (Extended Figure-6, **Supplementary Table 4**)
Genes (2100): PTAFR B2M UBA6 UBE2H TERF1 CTNNA1 TRIM13 FBXW7 LSM2 LSAMP RER1 TGFBI NDUFS8 SKI HNRNPH1 NPDC1 MRPS14 TXNIP ATP6AP2 UBE2L6 TRADD GPM6A KLF13 PYCR1 ACADM RNASET2 LIMA1 GTF3A CKS2 CHPF2 CADM4 CCL4 BIRC2 MRPL52 KLHL25 HSD17B11 TCEAL9 MOB1A NOTUM GADD45B MRPL20 NAE1 SLC2A5 MRPL51 TBXAS1 NR2F1 FCRL5 COMMD6 CRYZL1 CCL4L2 CCL2 MFF SGCB ZFTRAF1 ERLEC1 PTPRA SOX2 ST6GAL1 PDGFA LCP1 PTPRF TIMM17B DNAJB2 PMP2 MAPRE3 MFSD1 CTSD SPTY2D1 ETS1 TOB1 FXN PRDM1 CCNL1 CCDC90B COX4I1 ADPGK CX3CR1 HACD3 UQCC2 IFI35 CIMAP1B RPL21 RNF181 TMEM107 FABP7 VOPP1 TRAPPC1 SMARCA1 NUDT4 FNBP1 IFNGR1 TASL TMSB10 SYNC CHPT1 GLG1 SEMA5A PLXNB2 TM9SF2 UBE2L3 SLC12A7 TRIP6 RNF144B EIF2AK4 MFGE8 IL18 PLPBP EMC6 PSMD14 TSPAN32 THAP5 APLP1 CMIP ASS1 RPL11 TENT5C SBDS NGLY1 LAT ACTR3 USP48 HIF1A SLC29A1 YIPF4 MOGS NDUFB2 LCK FUT8 MSL3 CRB2 AP3D1 RAB5C IFT20 RNASEH2C GPAA1 AMOTL2 MFSD12 GIMAP7 CASP3 HLA-B TTC33 PIK3IP1 UPF2 STAB1 SEC13 SERPINA1 DNAJC10 IL13RA1 SMARCA2 TM6SF1 CCDC80 CELF2 PPA1 XPC PRCP TMEM263 RPAIN ADAM8 C1QB LGALS9 PLSCR1 MAF RALA COMMD3 PMEPA1 ST6GALNAC4 THEMIS2 LST1 IVNS1ABP RARRES2 PPP1R18 ANKRD36 TUBB2A LTBP1 TNFRSF17 PLEKHJ1 MEF2A FUOM TCEA2 RBM5 PILRA DPM2 DDX1 ANAPC2 IL2RG TMA16 CREB3 ISOC2 FOS MRPS33 SLC38A10 CSF3R TNFSF13B ATP6AP1 PDK1 FGFR1 SMAP1 DDX18 ARID4B CTTN NOP10 FAU USP11 PNMA1 TMEM165 PRSS56 STUB1 C1QC P2RY13 IFNAR2 APRT COL6A2 BET1 KDELR1 PTPN7 CLN8 ANG PSMA1 MGAT2 SPARC FOLR2 PNN PLXDC2 CFAP410 INTS10 MXRA8 COL18A1 ZIC2 CASP10 RASL10A SYNGR2 HCLS1 MAN1A1 ADAR TAPBP SPP1 SF3B5 NDN CHPF ARSA CCNI TRAF3IP3 CYBB GYPC POU3F2 SNX31 CPE RGS22 COXFA4L3 HEPN1 ANAPC16 RNF126 ARFGEF3 AK1 MOXD1 DNER PDIA3 PRKDC NIFK GSE1 FOSB TGFBR1 TMEM179B WBP4 SEC11C CLEC2B SNRPD1 CAPZB CYRIB DPP7 STK4 MSI1 TBCEL XPNPEP2 CALD1 NAIP CAMTA1 COX19 COX6A1 IFNGR2 KRTCAP2 EIF5B GPR34 IGLL1 SHTN1 MRPL55 MYO1F ICAM3 RPS2 APOBEC3G IP6K2 PAK3 ZBTB20 AKR1A1 NDUFB6 DDOST C9orf78 RHOBTB3 PCBP1 IDH2 PPP1CA ITGB1 FASTK TRPT1 SLC37A1 ASF1A ARPC5L SRSF1 CD37 RPN1 ECH1 TMEM87A SPAG7 SMOC1 S100A13 EIF4G1 TRIAP1 DDIT4 NNAT CES1 RPS16 STOML2 SLC11A1 STRAP CBR1 SCX TPST2 ZFAND6 DGCR6 RAB8A PPP4R3B IFI27L1 EIPR1 CDO1 CD83 TRIM44 UBL3 C1orf162 TMEM67 SERPINB1 SLC35F6 IMPDH2 LYN ENO2 FCGR2B POGZ LTC4S SELPLG UQCR10 FCGR3A ATOSA IFRD1 SERPINB6 C11orf58 PHF3 CERK HAMP PQBP1 CCT3 IFI6 CHCHD10 SLC39A1 RALGPS2 LAP3 APOBEC3C FNBP1L ISG20 NSD1 PIGT TMX2 NCLN SLC33A1 IFITM2 SYMPK NUDT22 CROCC LAPTM5 OLFML3 UQCC5 CD38 METTL23 STAT3 STX5 RTRAF BGN ANAPC13 ORMDL1 CSTPP1 PRXL2A PSMB8 MZT1 STT3B NECTIN2 CCT8 OCIAD1 MRPS15 ELAVL3 LYZ CCNC ESD PIGK BTG1 NDUFAB1 ZNHIT1 SERINC1 BRCA2 GANAB TIMP3 BLOC1S2 APOC2 CLEC12A TMEM8B PAX6 ADORA3 PSMB7 EIF3J WDR45 FKBP11 FAABTP CFD HLA-DRB1 ARHGAP24 UBE2D2 EGFR TMED4 DPM3 SKA2 ARHGAP21 ADAM17 SRP54 ATP6V0D1 NINJ1 TCEAL7 R3HCC1 RTL8C ARPC2 ZNF451 IFI16 RAP1B PTPRS CCPG1 C19orf38 TOMM22 ZNF106 ITGB2 IGSF21 MPG TMSB4X RHOC ATP6V0B GYG1 CHD9 ANXA13 ARF1 ZNF226 FRZB HID1 H2BC12 FKBP5 ELF1 PRCC AKAP13 SRP19 YIPF3 PODXL2 BHLHE41 NMT1 TLN1 HNRNPR LY86 SH3BGRL HAX1 GRINA PTTG1IP CFL1 EMX2 HEPACAM SYF2 CRYAB LSM5 IFT27 CLIP3 EFNB1 ISCA1 AUP1 HILPDA TCEAL2 PRF1 IGFBP7 SRGAP2 ENOPH1 LGALS13 NFIA PTN CYTH4 THRA ARFGAP2 IMP4 TARDBP MYADM CD320 TSPAN7 DTD1 SOAT1 IQGAP2 SLC22A17 CD8B NCF1 CLPTM1 UXT HLA-DPB1 CTSW JSRP1 ATP6V1G1 EVI2B PSMB11 TCF25 GLRX3 OLFM1 CR2 TMEM205 ATAT1 PNRC1 GNAS HPGDS PFDN2 PICALM SPART SH3GLB1 GMDS DNM1L SAR1A ABI3 CTSH CSTA SIT1 TRAT1 HP1BP3 PSAT1 EPB41L2 MBNL1 MRPS6 OGFRL1 WLS DYNC1H1 EFHC1 MAP2K1 HLA-A P2RX5 SLC7A7 CPM BCAP31 MBNL2 CASP4 CTSL JAML NIN FHL1 FNDC3B B4GALT7 WBP2 KIF21A HCST BCLAF1 ILF2 QPRT MS4A4A SCG3 PTPRG IFI27L2 PPP1R11 LILRB4 PDAP1 SKAP2 UGCG EIF4EBP1 DERL3 SRSF11 PLEK2 G3BP1 DERL2 TRABD HOPX CHMP5 SAT1 CSRP1 TMEM119 LRPAP1 CYSTM1 MGST2 DNAJA1 MRPL40 CFL2 NDRG4 ENTPD1 GZMH IDH1 PPP1CC ASH1L TMBIM1 MYL6B SSBP3 APOL2 PSMD12 ATRX RPS13 EIF5 PTTG1 ARL3 HSH2D DUSP6 ALOX5AP JTB POLD4 PABPC1 TARS1 MAGEH1 DAB2 GLRX NOP53 RASSF4 SORL1 AXL RIC3 LAPTM4A GLO1 SCML1 CNP ZFP36L1 PCYOX1 SLC4A7 CSF2RA MXD1 MCL1 SRGAP3 ARL2BP STOM RPSA2 COX8A TIMM17A SF1 CCNH RBPJ PDCD4 DNAJC4 GZMA ALAS1 SDF4 LRRC25 AK3 MZB1 CNOT4 ZHX1 S100A11 KIF5B MTIF3 FAM229B ARHGAP27 EMB CAP1 NPC2 NCKAP1 ST8SIA2 RNF11 TCF4 GSN NAXE MLF2 SSR2 FGL2 FDX1 PLD4 UFD1 FBXO10 SRM SRP68 DNAJB11 ARF6 SWAP70 YWHAH STK25 ISOC1 CD4 RAD23A MIS18BP1 RNF43 MAFB ALG5 IDI1 UFM1 CPNE5 ERG28 GHITM TAGLN3 HLA-DMA RUNX1 EAPP ATXN10 TPM4 ATP5MC1 ERO1A GTF2H5 AAK1 MRPS34 ATP6V1B2 NCBP2 GFUS CTSF BTG2 CAVIN1 BBX NONO ZFAND1 MYC ALOX5 TINCR MCFD2 SPTLC2 ERP44 BNIP3 NDNF CPVL SNU13 PKIB CCR10 HCK MIDEAS CYC1 MARK3 CD164 DESI1 CCDC28B TIMM13 DAPP1 AP3S1 CAND1 YWHAZ MS4A6A PTPRC GPRIN3 POLR2F GINM1 GDI1 SH3GL1 ABHD12 FCGBP RPS3A RSRC2 ENG SMARCE1 REEP5 RXRA GLIPR2 LRRC59 CAMK1 SMARCB1 RHOG RPS27A HTRA1 RPL38 JAG1 RGCC GMFG SARS2 COX6B1 RNF145 PTPN6 SYNCRIP TPM3 GRK6 MICALL2 FSTL1 TRIM21 MKNK2 NEU1 SPAG16 ITM2A SLCO2B1 CD86 TOMM7 SRGN C1orf54 DGUOK LGALS3BP FPR1 PPIA SPI1 SRPRA CDK14 PSMC6 TMX1 UPF3A CIBAR2 HINT2 INHBB SSBP4 POLR2J MYDGF IKBIP TUSC3 CYB5B NPM1 TCN2 GORASP2 VDAC3 PARVB TIFA CSNK2B MORF4L1 PHLDA3 MAP2 SENP6 ACO2 LPCAT2 ACSS1 CD3E SP3 SEC24A FAM3C BIN1 GRN ACAP1 CST3 LGALS12 IRF4 ZYX GOLGB1 RTL8A NTPCR WNT7B GPR153 TXNL1 TAPBPL APOC1 TMEM59L SLC50A1 FXYD5 TCEAL8 PET100 QTRT1 CDC34 CDK6 ARFGAP3 RNASE6 TMEM230 MED28 CDC42SE2 CCND2 CREG1 C1GALT1C1 PIP4K2A ALG3 COPB2 CEP68 UBE2J1 SMIM11 RCSD1 NCALD RBFA DCX ACTR1A SMARCA5 CMAS TMEM132A IFITM3 ADRM1 CSKMT ASAH1 TSTD1 APBB1IP PRPH RPL35 CCDC66 CD63 PDIA6 CD99 ARL1 SERPINI1 MSI2 ACOT11 FRMD4A TBX5 FUCA2 MEST UNC93B1 TM2D1 FUBP1 ARID5B CEP15 SLC7A5 MEA1 CIRSR IK PUF60 ANKRD22 NAGK IDS CD7 UQCRQ PPP1R16A HM13 PALLD CRLS1 PAPOLA ZBED11 ARL4C NPL PIN1 TAX1BP3 CCDC167 TSC22D3 CD151 LIMD2 DSE CKAP2 ASCL1 ACSL1 SH3KBP1 INSR ALDH1L2 UAP1 HNRNPH2 NDUFS4 STMN4 LAX1 LFNG GNA15 PNKD CHID1 LAMA5 ANXA11 SDHA IL7R SYVN1 SELENOT SEC14L1 CRACDL MFAP2 P4HTM ABR WDR74 PARVG PFN1 RPL26 EBAG9 MACF1 PA2G4 RAB6A NCOR2 RAB18 P2RX1 RHOH GOLGA4 SREK1 LHX2 CLEC2D SRSF9 PHF14 SLC52A2 RIN2 NDUFS7 EIF2S3 SLC16A3 SMAD2 CAPN2 PSMD7 AURKAIP1 ZKSCAN1 HLA-DPA1 LAMP1 ATP6V1G2 TOX4 ARPC3 MDM2 NES SRA1 TLE3 COMP CORO1A QSOX1 ITM2B NAP1L4 CXCL8 MMADHC SUCO PSMB4 C3AR1 ZNF608 CHTOP TYROBP SEL1L RPS20 EMC7 PKHD1L1 ZNF385A PHLDA1 LCP2 CMSS1 SRRM1 MCUR1 MRFAP1 CEBPZ SMARCC2 PCM1 FBXO21 SECISBP2 ERGIC2 MRPS7 KYNU DHPS HDAC2 PAK1 MPHOSPH8 ELL2 B4GALT3 CX3CL1 TMEM218 CD14 JUNB TCEAL5 USP22 CCND3 ALDH6A1 NDUFB5 ACAT2 EIF3G TAF7 ADI1 SDC2 SLC30A5 ITGAV PCDH9 NXPE3 MGAT4A CCDC47 MRPS31 CHCHD7 S100A16 ZNF521 ANKRD28 H1-0 POLR2C FCGR2A ARHGDIB PSMB6 SPATA6 CEBPD TRA2A GZMK HAVCR2 HADHA CXADR PRP4K SFT2D1 COPE NEDD9 ABHD14A RPL19 GCSH ATF3 CLDN10 DCTN2 TMBIM6 ETFRF1 ANAPC11 KCNK3 PYCARD ELOC ADA2 NFKBIA CEBPA VSIG4 DUSP2 CNPY3 RPS21 CREM TGOLN2 TM7SF2 CLASP2 CLNS1A NDUFV2 UBE2G1 CALR VSNL1 HLA-DMB MTA1 ATRAID PTGDS ARRB2 SYNE2 ZNF302 CISD2 LARS1 LMAN2 IMMP1L SCYL1 GDF10 A1BG CARD19 RNF7 PPP2R5C CSF1R ADAM28 ERO1B PPT1 C1orf56 ATP5F1E PGM1 UBA52 ZNF207 BAIAP2 MSR1 ZNF580 TBL1XR1 PNOC ANAPC5 TPT1 RAB11FIP2 EIF2S2 NARS1 PTGDR LIPA CDK5RAP3 ZBP1 SLC38A5 FCGRT PJA1 FDPS CXCR3 METTL26 FMNL1 TCEA1 ACBD6 RNASE2 WDR54 CIAO2B CDKN1A ANXA6 PCMTD1 GLIPR1 EMC2 LSM7 UBE2E3 TMEM255A MEAF6 MAN1A2 CPEB4 MNDA MRPL54 CAPZA1 BTN3A2 MARCKS ADH5 NDUFB10 RB1 TMED5 LEPROTL1 CDKN2A RGS11 SRPK2 TFG MGLL SCFD1 CLSTN1 CORO1B NDUFA12 LYST NDUFV1 BANF1 TMEM9B CDC26 ST3GAL6 REXO2 DNAAF1 ID2 CCDC186 FEZ2 OLR1 EDEM2 RNF146 CIB1 TRIM2 CDK2AP2 GET1 CXCR4 ZNRD2 ATP1B3 TNFRSF1B MLEC CLMB SURF1 SDCBP2 NGFR TMT1A COA3 PCSK7 RBBP4 ASPSCR1 EDEM1 PPFIA1 MRPS16 COPS8 SNX17 GSTT1 FAM204A POLR3GL CD300A SOX21 HDLBP FRMD4B LY6E VEZF1 FGFBP3 RNF5 MEF2C VWA1 UNC50 CD8A HMG20B HLA-F SLC25A5 EVI2A SND1 ATP6V0E1 HPF1 OGA VGLL4 HLA-E VDAC2 TUBB2B NREP ACP1 SPATS2 PSAP LGMN TMEM243 FLNA TLE5 TMEM256 TACSTD2 UBE3A CHMP2A CLEC7A TMEM39A CRABP2 MKNK1 ZFHX3 CEBPG CFLAR GUSB TSPAN14 GLT8D1 NFATC1 SIGLEC10 YIPF2 CLIC1 TSPAN4 ZNHIT3 MRPS11 SERBP1 U2AF1 VASP SPARCL1 STMN3 CD53 CA10 PCNP ALDH3A2 DNASE2 TRMT112 CD74 ARHGAP4 MTHFD2 IL1B MTDH FYB1 FBXW5 C5AR1 SHMT2 ATP5MC3 PDIA4 CD247 TXN ETS2 NUDT16L1 CBX1 IDH3A ACTB UBA2 SEL1L3 LSM4 PPP1R14B P4HB LMF2 ATP6V0E2 FGD2 ARCN1 AP1B1 ATP5F1B VAMP8 HRAS GPATCH8 MAP3K2 WAS LY96 CPNE3 HLA-C PFKP COPG1 NDUFS6 TMEM170A ABHD3 HSPA1B BTG3 NDUFA6 SLC1A5 TREM1 TXNDC11 SYT11 HLA-DRB5 PAPSS1 C5orf24 C22orf39 EVL TXNRD1 ACTR2 CNTFR CYTH2 UBA3 RAB31 ABRACL SCCPDH VMP1 COX5A RBM25 RHOA BCKDK EDN2 USP53 KLC1 H1-10 ANXA5 LSM3 HHAT GAP43 FBLN1 LHFPL2 DOCK8 MEGF6 MRPS21 MLF1 MAGT1 KCTD12 DPEP1 PIM2 RHBDF2 FNDC3A FAM174A BBIP1 FAM171B PRKRA NUCB2 HSPH1 MAGED1 CTBS CTSB INSIG2 IFITM1 MERTK EBI3 ST13 CKLF C6orf89 IFNAR1 SLC1A3 SVIP POLR2G C1QA DNAJC1 SYTL1 PCMT1 PBX1 SERPINB9 TAFA5 TREM2 CHD7 TMEM106B H2AC18 ACOT7 VPS51 DOCK4 RNF13 SKIL S100A8 STK17A HSD17B8 TPD52 APOE WIPI1 JAK1 EIF5A TMEM14A TNK2 SCAMP2 CCNL2 PIN4 SLC31A2 HIGD2A TMEM134 FAM174C ARPC5 TMEM147 MEIS2 ZDHHC2 VBP1 CTSA RCBTB2 GNG7 PTS POU2AF1 IL10RA SHFL SLC25A41 SH2D1A CSPG5 PRKCSH PMVK LIMS1 NAA38 RPN2 PKM TOP2B UBC IRF8 WIPF1 TMEM51 IL6ST CHURC1 BRD2 FILIP1L GSTK1 SELENOP FCER1G LARP1B BCL2A1 KLHDC2 ZEB2 APEX1 PSMB10 NDUFA2 SLC25A4 RNF149 PDK4 TSPAN13 GIMAP4 RHOB KAZN UFSP2 TMEM45A ADAMTSL4 SEC31A NMRK1 REL LRRFIP1 GCHFR KHDRBS1 MDM4 GGH YWHAB SKAP1 GPSM1 RGS10 CAMK2N1 PIGP RPL30 EIF3F NANS KIF3A CLEC5A TOR3A CHST12 EIF4E RAP1GAP MACROH2A2 AP2M1 HLA-DQB1 CHST2 C17orf75 ADM GADD45G SCIN LYPLAL1 RNF213 PGRMC2 B9D1 MCEE PLK3 LAMP2 ZNF638 CENPV BBLN SIVA1 PLPP5 ZSCAN18 CWF19L2 MIA3 MBP RBM6 PREPL METAP2 DNAJC3 TCEAL3 DDX46 ENC1 PPP1R14A TBC1D10C SEC63 RAC1 ALKBH7 LSM10 C1QBP SLC30A7 SAR1B TLK1 GOSR1 RAB5IF FIS1 COTL1 KRT75 ATP5MJ FKBP3 SARS1 MRPS10 MAPK8IP1 PHGDH ADAP2 MRPL18 CD48 NFIX DAAM1 PRELID1 CREB3L2 SMARCA4 CFAP97 SEMA6A ANXA4 TYMP CARD16 STING1 SSB GSTA4 HLA-DQA1 DST CDC42 TIMM50 CYBC1 CARMIL1 TMED2 TRIR ACE BAG1 PSMC3 RBIS BST2 POLR2K DUSP1 CCDC12 NUDT3 RTN1 CD79B MOB4 CD1A RPL36A NCAM1 PFN2 TPGS2 PSMA5 TSLIG1 HMGB3 GPNMB LAIR1 TPBG NELFE RNF130 PSMA4 SARAF RPL27 HSF1 COPS6 ATP5PO PPP2CB FLYWCH2 UQCRFS1 GCC2 FSCN1 PDXK DARS1 NEK6 ICAM2 CTSS CYFIP1 SLC35B1 GGPS1 MGST1 ZNF22 TP73 JCHAIN PAFAH1B3 MED8 PJA2 UBE2V2 TRDMT1 LEPROT ARHGAP30 RNASEH1 PLEK ODC1 DYNLT2B UBE2E1 CD163 EAF2 ZNF215 AOAH CD69 IGFBP5 MAGEF1 MYL12B MESD C12orf75 GGCX TPP1 CLINT1 TTC19 SAMHD1 FGR DRAXIN TXN2 ATP5MF HSPA1A RUFY3 RPL9 SDCBP TUFM EIF3A LPAR4 AARS1 ATOX1 CD47 MBD4 MLLT11 DDR1 ECHDC2 DDX5 UCP2 SAMSN1 GDI2 MRPL2 PAFAH1B2 PDIA5 CD96 EIF1B CD302 CHCHD5 CADM3 SOX11 AGA KLF6 CDON GAA HEBP2 TLR1 RPS8 ESF1 SMAP2 FAM133B H3-3A SCD5 SINHCAF CRELD2 CAV1 MYEF2 FCGR1A ZMYM2 GOLM1 A2M RBP1 NLRP1 ALG14 PRPF38B TXNL4A MSMO1 TMC6 SHOC2 TRAPPC4 CHAC1 EGR1 GPR37L1 TMED3 OTULINL ADGRE2 SEC61A1 CHD4 COX7C MAP4K1 EWSR1 TMEM176B BHLHE40 H1-2 ITFG1 PRRC1 ATF6B MYCBP2 BCL11A LAT2 DHRS7 TLR2 HSPA13 METTL5 DERL1 GPX1 UBE2J2 CXCL16 SLC8A1 WARS1 GEMIN7 DNAJB14 CXXC5 ATP5F1C LENG8 CBX5 ASNS KIAA0040 TMEM208 HERPUD1 HEXA GEM PSMB2 PAIP2 MTCH1 SLC39A7 DBN1 ANTKMT SMOX C3 ST14 RAB14 LYRM2 AQP3 SEC61B ARL6IP1 ARID3A LGALS14 PFKL YIF1A RSF1 COL6A1 TSN UCHL1 RPS6KB2 BUD23 ILF3 FGFRL1 ARL16 CITED2 RPL37 RALBP1 DNAJC7 PGF TMEM176A LSR TNFRSF1A RPL10 PRELID3B MT3 PIGX TSPO BLNK BEX2 EI24 NOVA1 SLC17A9 KRT10 USO1 MEI1 CDKN1C CCL3 DCTN3 SDCCAG8 PSMD8 TUBB1 ERP29 CCT7 LARP7 SGK1 RBBP7 NUDT16 PPL SRPRB SDC1 GATM CTSZ BET1L ARPC1B ZFYVE21 LAPTM4B NEURL3 APMAP CD79A MRPL57 FICD VSIR HES6 GAL3ST4 RPL15 PSMC5 COPZ1 NUS1 PLCH2 RGS2 NDUFAF3 MBTPS1 PAIP1 COX7B MCTS1 CCDC32 ATP6V1H RAB2A TTLL4 TMED9 MRPL3 NCF4 CD59 KIF1A ADGRG1 TWSG1 IGSF6 ZDHHC12 CCDC69 CCL3L1 TTC14 SEC23B CISD1 MRPL22 RNF111 HES1 CDK4 NABP1 OSBPL9 HES4 RSRP1 CD68 ZFP36 RNASEH2B NCAPG2 GCA SERF2 NDUFB11 HLA-DRA LTBP3 SURF4 BCAS2 ARL6IP6 MAPT SOX9 GPSM3 RAC3 ZNF706 SPAG4 SLA CYP2E1 PGRMC1 RPS19BP1 CALU GNA13 M6PR BUD31 RBM39 PSENEN AKR1B1 CNDP2 NSRP1 TAX1BP1 KPNA5 UBA5 COX17 RCN1 PTP4A3 EMC4 HK2 RDX UPP1 FOXN3 TMED10 CYBA PRPF19 L1CAM CDK12 RALY MPC2 HEXB ERGIC3 TPM1 CMTM6 RGS19 VAMP4 SCOC GPR65 PFKFB3 CALHM6 YIF1B PTGER4 PSMD13 TMEM214 HSPA9 TMEM41B CDKN1B PRADC1 PSMB1 BEX1 MPC1 KIF5C MAD2L2 CSNK1E OAZ1 CERCAM SF3B6 IER2 CAPG KCNQ2 GPR137B KDELR2 ZNF292 NF1 SPECC1 RPL5 ZFP36L2 SERPING1 NCKAP1L OS9 ATG101 TLE1 SSBP2 CTSK CD3G KDM4B SMDT1 MAPK1IP1L RFX4 WASF2 SIL1 SLC44A1 SLC2A1 LPAR6 CTSC GTF2A2 ABI2 PFDN4 UFL1 COPB1 CKAP4 GOLGA5 NDUFB3 TLE4 SOCS6 FBXO2 NDUFA1 BICC1 PTPRZ1 POU2F2 TTC36 CFAP36 ANGPTL2 CADM1 FZD3 MATR3 PHYHIPL ARHGAP5 VMO1 GNL3 APOL6 SCARA3 GK TUBA4A TEX264 APLP2 SCPEP1 SAFB2 BOD1 GNG3 NRDC ZNF593 MRPS26 LPAR5 DNAJB9 SULT1A1 PTPRE SLAMF7 SLC39A6 HDDC2 GOLGA3 AIF1 NHP2 MRPL4 RPL22L1 NDUFS3 MMD SERPINF1 ADIPOR1 GRB2 CASZ1 ATP5F1A PTOV1 WNT11 CORO1C VCP FCER1A HIF3A SRSF4 SRP72 AP2A2 CALR3 TSPAN31 BRD3 LMAN1 SLC43A2 CCDC57 IGLL5 CEBPB CD84 CAMLG PARP14 JUN UQCRB TNPO1 SCAND1 ASCL2 H2AC6 RASEF TIMM9 ARHGAP18 LAMTOR5 IER3 SP100 TKT ITGA6 DRAM2 PLTP SEC24D C3orf70 TXNDC15 CYCS RAP2B DYNLL1 GSTO1 NCF2 IDH3G CSTF3 NFIB GOSR2 PGAM2 LRP1 MS4A7 ATP5PF SFXN5 SQLE NKG7 HIGD1A DYNC1LI2 HNRNPC PREB CAPZA2 PDE4DIP PERP GPC1 CUX1 BCAT1 HNRNPH3 PCSK1N RNPS1 SVBP CD27 DYNLRB1 S100A9 EPRS1 ITM2C PPP2R1A LTB DENND3 SPAG9 PSMA3 PRDX6 GOLT1B OCIAD2 ARL5A PLAAT4 FEZ1 RBFOX3 MTSS1 MTSS2 POLD2
